Paper: PMC4447103
Gene lists read by software from the paper's tables and supplementary files (Rummagene). Names were converted to human gene symbols, whatever the organism studied; row order is not kept.

Column: nihms688456.nxml--GeneSymbol
Caption: **Table 4**  Real-time PCR validation of microarray resultsGeneIL-6IL-1BCLDN1ADIPOQCFBIRS1PLA2G2A
Genes (6): ADIPOQ, CFB, CLDN1, GAPDH, IL6, IRS1

Column: nihms688456.nxml--Unnamed_0
Caption: **Table 4**  Real-time PCR validation of microarray resultsGeneIL-6IL-1BCLDN1ADIPOQCFBIRS1PLA2G2A
Genes (6): ADIPOQ, CFB, CLDN1, IL6, IRS1, PLA2G2A
